Paper: PMC10859468
Gene lists read by software from the paper's tables and supplementary files (Rummagene). Names were converted to human gene symbols, whatever the organism studied; row order is not kept.

Column: Table_1.docx-0-Genes
Genes (26): ADA2 AP1S3 CARD14 ELANE IL10 IL10RA IL10RB IL1RN IL36RN LPIN2 MEFV MVK NLRC4 NLRP12 NLRP3 NLRP7 NOD2 PLCG2 PSMB8 PSTPIP1 RBCK1 SH3BP2 SLC29A3 STING1 TNFRSF11A TNFRSF1A
